Paper: PMC6341623
Source: Rummagene, which extracts columns of genes from supplementary tables. Genes are given as human symbols even where the study used another organism, and not in the table's order.

Column: 40425_2018_Article_472.nxml--Gene
Caption: Using the **1**  Algorithm weights and false discovery rates of the genes in the Hypermutation Predictor scoreEPM2AIP1TTC30ASMAP1RNLSWNT11SFXN1SREBF1TYMSEIF5AL1WDR76
Genes (10): EIF5AL1 EPM2AIP1 IFT70A RNLS SFXN1 SMAP1 SREBF1 TYMS WDR76 WNT11
